Paper: PMC8138979
Gene lists read by software from the paper's tables and supplementary files (Rummagene). Names were converted to human gene symbols, whatever the organism studied; row order is not kept.

Column: 12933_2021_1299_MOESM2_ESM.xlsx-Table_S1-Unnamed_2; 12933_2021_1299_MOESM2_ESM.xlsx-Table_S8-Unnamed_1
Caption: which 51 are positively associated with MetS and 65 are negatively associated (Additional file **2**)  Additional file 2: Table S1. Proteins significantly associated with prevalent MetS in KORA, their corresponding results in HUNT as well as their random effect meta-analysis results. Table S2. Overlap between the results of prevalent MetS components and replicated prevalent MetS results. Table S3. Overlap between the results of incident MetS components and incident MetS KORA results. Table S4. Coefficients of the incident MetS predictive protein risk score. Table S5. Results of the 14 significantly associated proteins with incident MetS as single predictive biomarkers in KORA. Table S6. Results of Mendelian randomization analysis with proteins as the exposure and MetS as the outcome. Table S7. Coefficients of the prevalent MetS diagnostic protein risk score. Table S8. Results of the 116 significantly associated proteins with prevalent MetS as single diagnostic biomarkers in KORA and HUNT
Genes (112): ACY1, ADIPOQ, AFM, AMH, APCS, APOB, APOE, BCAN, BMP1, BOC, C1QBP, C3, C5, C9, CA6, CAST, CCL16, CCL18, CCL22, CCL25, CD163, CD200, CDH1, CFH, CFI, CHL1, CHRDL1, CNTFR, CNTN4, CPE, CRP, CST1, CST2, CST5, CST6, CTSA, CTSZ, DKK3, DKKL1, EGFR, ENPP7, EPHB6, ERP29, ESM1, F2, F9, FCN3, FGFR1, FN1, GDF2, GFRA1, GHR, GSN, HNRNPA2B1, IBSP, IDS, IDUA, IGF1R, IGFBP1, IGFBP2, IGFBP4, IL17RB, IL1R1, IL1RAP, INHBA, KIT, KLK14, KLK8, KYNU, LEP, LGALS3BP, LGALS4, LGMN, LSAMP, MATN2, MET, MIA, MMP2, NCAM1, NOTCH1, NRXN1, OMD, OPCML, PLAT, POR, POSTN, PPP3R1, RARRES2, RET, RGMB, ROR1, RTN4R, S100A9, SELE, SERPINA3, SERPINC1, SERPINE1, SERPING1, SHBG, SHH, SIGLEC7, SLITRK5, SOD2, SPINT1, TFPI, TGFBR3, THBS2, TNFAIP6, TNFRSF11B, UNC5D, WFIKKN2, WIF1

Column: 12933_2021_1299_MOESM2_ESM.xlsx-Table_S2-Unnamed_1
Genes (53): ACY1, AFM, AMH, APOB, APOE, BCAN, BMP1, CCL16, CCL25, CD163, CFH, CFI, CHL1, CHRDL1, CTSA, CTSZ, DKKL1, EGFR, ERP29, ESM1, F2, FCN3, GFRA1, GHR, GSN, IDS, IGFBP1, IGFBP2, IL1RAP, KIT, KLK8, LEP, LGALS3BP, MET, MMP2, NCAM1, NOTCH1, OMD, PLAT, RARRES2, RET, RTN4R, SELE, SERPINE1, SERPING1, SHBG, SOD2, TGFBR3, THBS2, TNFAIP6, UNC5D, WFIKKN2, WIF1

Column: 12933_2021_1299_MOESM2_ESM.xlsx-Table_S3-Unnamed_1; 12933_2021_1299_MOESM2_ESM.xlsx-Table_S5-Unnamed_1; 12933_2021_Article_1299.nxml--Gene_symbol
Genes (14): ACY1, ADIPOQ, AGER, C5, GHR, IDS, IGFBP1, IGFBP2, IL1R1, MET, SERPINE1, SHBG, UNC5D, WFIKKN2

Column: 12933_2021_1299_MOESM2_ESM.xlsx-Table_S4-Unnamed_1
Genes (8): ACY1, ADIPOQ, AGER, C5, IDS, MET, SERPINE1, WFIKKN2

Column: 12933_2021_1299_MOESM2_ESM.xlsx-Table_S6-Unnamed_2
Genes (29): AFM, APOB, APOE, BCAN, CCL16, CCL25, CFH, CFI, CHL1, CTSZ, ESM1, FCN3, GFRA1, GHR, GSN, IL1RAP, KLK8, LGALS3BP, NCAM1, PLAT, RARRES2, RET, RTN4R, SERPING1, SHBG, THBS2, TNFAIP6, UNC5D, WFIKKN2

Column: 12933_2021_1299_MOESM2_ESM.xlsx-Table_S7-Unnamed_1
Genes (15): APOB, APOE, BCAN, CFI, CHRDL1, F2, IBSP, IGF1R, LGMN, POSTN, RTN4R, SERPINA3, SERPING1, SHBG, TGFBR3
